Paper: PMC7188873 (part 1 of 2)
Source: Rummagene, which extracts columns of genes from supplementary tables. Genes are given as human symbols even where the study used another organism, and not in the table's order.

Column: mmc4.xlsx-Sheet1-node1
Caption: Supplemental Database 3
Genes (55): TLN1 HIRA RXRA PTCH1 RACGAP1 SMG6 CTR9 KDM5B USP34 PKD1 SIRT2 NISCH SYBU CSNK2A1 ZBTB17 SMAD4 TSC1 DVL3 RAF1 TAGLN CYFIP1 YWHAB FMNL1 UNC5B IGF1R SMURF2 TOP2B RHOT2 SIPA1L1 EIF3H SMARCC1 ABL2 HUWE1 RYR2 RPL5 SPTA1 NOTCH2 NCKAP1 USP8 TNFAIP1 NF1 EEF2 RAC1 NOTCH1 TCF12 TFDP1 UBC LAMB1 CUL3 DDIT3 LAMC1 DHX9 ROCK1 UBXN2B DLC1

Column: mmc4.xlsx-Sheet1-node2
Caption: Supplemental Database 3
Genes (91): ROCK1 MALSU1 ABL2 MYH8 LAMA5 GATA3 RPUSD4 AACS CYFIP1 CTR9 FBN1 KDM5B CTNNA1 NOTCH2 ARID1B EDEM1 KAT2B SMURF2 JAG1 RAC1 IGF1R TOP2B RPL5 SMG6 TCF12 KCNJ12 SIRT2 ARFGEF2 FIG4 RYR2 MYH11 PKD1 FMNL1 TSC1 CCM2 DDIT3 SIPA1L1 NISCH CSNK2A1 ABI1 CUL1 BRINP3 LAMC1 ACE MYOF LRP1 KALRN HIRA USP8 RXRA DVL3 CHD7 SPTA1 PTCH1 EEF2 CUL3 OBSL1 B3GAT3 DHX9 DOK4 DOCK4 RACGAP1 ESRP2 MTOR HUWE1 RHOT2 INPP5F KMT2D MYH6 HK2 CDC42 TAGLN ALOX15B ARAP3 NOTCH1 ITSN2 SMARCC1 SMAD4 TNFAIP1 TFDP1 NCKAP1 ANK2 UBC EXOC1 EIF3H DLC1 TLN1 FOXM1 LAMB1 NF1 RAF1

Column: mmc3.xlsx-Cases-Unnamed_6
Caption: Supplemental Database 2
Genes (2473): SETD9 ANKRD40 PTPN13 RHOBTB2 C1QTNF2 BRINP3 DHX9 PKP4 ELL2 BIVM-ERCC5 PSG2 FLII CTSK PTPRQ CCDC185 WDTC1 SEC13 EML5 GREB1L LMAN1 CDC5L IL3RA TUFM SMC2 CUL3 DCST1 RACGAP1 GJA10 WARS1 NKTR KCTD5 KCNA3 GPN3 PLEKHG4B PCDHA10 SLC9D1 RDH5 KIF5B BCL9 STAT5A ABCA7 GTF2H1 ZNF638 KLF2 STK32A EIF4A2 ANLN GTF2IRD1 ZMIZ1 LRP1B GPR158 KRT74 AKR7A3 MMP25 TESK2 MAP1B ZBTB17 MKI67 PAFAH1B3 LTV1 PHF1 DAZAP1 WWTR1 KLC3 SLC38A7 USP44 RNF38 GART NCOA1 PRKG2 ZSCAN20 VPS53 RARS2 TEKT3 MED20 ABHD12B PRKAR2B EPS8L1 EPS8L2 RELL2 PQBP1 OSBPL8 RNF10 MMP9 PHKG1 ITGA7 SLC2A10 EML6 SLC5A6 FAM135A RAD17 AGO3 ANKRD50 ADAMTSL2 HDAC7 GRIN2B FBN3 RAC1 ACTRT3 ALK GALK1 ASPDH CDC42 ADAMTS2 RIMBP2 TBX18 CORIN FOXK2 BAIAP2 NRIP1 ABAT MAST3 ZC3H12C TTC21B PCGF5 DNAI7 UNC79 GRIA4 PRPF8 SNAPC5 ALDH18A1 HOXD10 ANO10 ACTG1 HDDC3 DYNC2I2 ARHGAP44 RAB10 ZBTB46 ATAD3A SPECC1L AGPAT5 RIOK1 TRPM6 OSBPL9 PPRC1 HSH2D XIAP KRT15 GPR162 EFHD2 HK1 TMEM135 NGFR TNXB DLL4 NAA15 CHL1 LAMP5 EZR KANK1 FCHSD1 ZSWIM6 MAPT POLR2F CTU2 HEPACAM2 LYST FERMT2 CUL1 CLTCL1 DLEC1 ZSCAN12 CNN1 MEIS2 HSD3B2 ATCAY RYR1 RPEL1 FARSB LRRC4C SNX9 ZNF57 CCDC171 GCOM1 EXOC2 CBL SEZ6 DSTYK NHERF4 CLSTN3 POLR1G WWC1 RNF20 TCF12 RNF208 KCNJ11 SCN9A DYNC2H1 KCNB2 TRIM67 PCDHA7 EPHA1 ZC3H6 ACSL1 IGF2BP2 SUGP2 OPLAH UBTF DIP2A SLC22A10 FILIP1L SYCP2L CBX8 TRIM47 DHX38 MYO7A PPIL2 PCDHA6 OR7G2 DMWD ALAS1 RNF183 ZNF528 IFNA4 OVOL1 ARSI ASB17 RGMB RASA1 WDR17 DNAI3 APLP1 RRAD PXT1 KANSL1 NISCH SCAP FERRY3 FMNL1 VEGFD SLC12A6 CASP8 PARP1 IL2RB RNF220 CHAT TRIML1 ELP2 CATSPERG RNF133 WDR45B SMPD4 NPHP3 FN3K UNCX FBXO4 LPIN3 POLR3C DISP1 TUBA1C THADA SNX18 AKAP12 EMC1 CELSR2 COL7A1 PLVAP KANK4 PPIP5K1 MYO1G ETS1 OR2Z1 ZNF853 PIWIL1 AGTR2 PARVB NRF1 GARIN3 NR6A1 MAGEC1 ANKRD1 LIMS2 MOGAT2 MTF1 VPS13C CREBRF ZNF496 PWWP3A ATP2B4 ALX4 ZNF224 CTR9 SLC44A5 MYOG GAN HID1 MORN5 MAGEE1 ZNF544 DDO BRSK2 HYAL4 NPAS3 MYO6 PRKCH LMLN SSH2 NAV2 FAM8A1 KRT1 SLC30A5 LIPJ C1orf94 LRBA UTP14C DENND2A KDM3B ZBTB10 APOBEC3C TRIB2 ZNF672 EFR3A FEZ1 TMED1 ZEB2 PHAX PAPPA2 ZNF418 BBS12 HMX3 ERVMER34-1 PCNT KCNC4 SLC45A4 RPS5 ANKRD18A CA13 OTOP2 CYP4F11 NCAPH2 EP400 TMEM86B ZNF181 PLEKHA7 KMT5B ANO3 EOMES OR1L3 CERT1 CRIM1 CEACAM16 RPUSD4 GPS1 FRAS1 XPO6 FOXD1 UCHL3 CRHR1 SEPTIN3 KLHL5 CST4 INTS13 TEX15 IGDCC4 IRAG1 SDAD1 UGT1A6 AASS PCSK5 USP1 C10orf90 RPS6KC1 SPTBN1 OR14C36 MIGA1 TSKS MAPK8IP3 ADAM18 DOCK2 MRPS27 PIK3R4 ZNF560 TNRC18 RREB1 CASC3 MAP1LC3B PDZRN4 SMAD2 RGPD4 PTPRH SPATA31A1 DDB1 ZNF407 KDM3A LRRC45 GRAMD4 MIPEP ZNF292 DGCR2 UBAP1L AKR7A2 ZAN PSME1 NEURL2 MFSD8 DIDO1 NOD1 ZNF875 HECTD4 AFM COL6A6 DBR1 ADGRV1 PLEKHO2 CACNA2D4 PRSS27 WAPL BRINP1 NOVA1 EIF3H EFHB DDX10 SYT15 PPL GALNT9 FCN3 DSEL KNOP1 MUC12 MYOF ZNF652 WDR74 FAM110B HSPG2 DMBX1 LIG4 OMA1 NUCB1 CDC27 ZHX1 TRPV4 CR1L SLC24A4 COL4A2 DGKA VPS37D HERC4 ANKS1A MAP6 EVPL CDK13 PABPC4L SMCR8 FZD8 GCDH ZDHHC16 NPLOC4 RGS11 ADGRE1 BEND3 ZDHHC18 E4F1 CCDC88C GPSM2 EEA1 TGFBR3 ABCE1 MAP7D2 ABLIM3 TULP4 TRABD KCNJ15 ECE2 AP2A1 PLXNA2 LIG3 GRIK3 PTPRU ATP8B2 PTAR1 LAMB2 LDLR NPDC1 TSHR SCN4B FAXC CFAP65 NADSYN1 PHF20L1 IPO4 AHCY FCHO1 MON1A OR8A1 SLC25A23 SLC26A8 ARHGEF5 BICRA DPYSL5 OR52I2 RECQL5 ANKRD33 PCM1 COL4A3 IL11RA GARRE1 RCC1 ABL1 CDR2 BMP6 IRGQ SLC26A2 PLXND1 GPR135 WDHD1 ADAMTS17 RABGEF1 PVALB PTCD1 ZNF233 PLEKHM1 PTPN3 ADAT1 ZNF326 TBX2 ZNF41 SCEL CFAP298 AQP12A LNX1 C20orf141 SLC22A1 TTK GATA6 FGFR2 MYO18B TM2D2 FYCO1 ADGRE5 TGM6 NOP2 STAB1 LARP1 CCAR1 ADAM7 SLC22A4 TMEM31 PPFIA3 SLC15A2 ILK DOCK3 PCOLCE DDX19A TRIM5 ERBB2 WDR33 FRMD3 FERMT1 ARHGEF16 LRCH1 ICE2 PLXNA4 MUC4 ASPHD1 PLEKHA3 ANKRD11 RPTN CRB2 CEP250 GPR150 MMP14 KIF5A COQ8A NPRL3 TBC1D4 ARMC3 NEMF ETS2 ANXA6 SMARCA1 HSPA8 PELO GATA3 DDR2 COPG2 TMEM175 SYTL3 PLA2R1 ITSN2 PSMD8 CDH20 NKX6-2 QNG1 BTN3A3 DCAF12L2 CDKL2 PI4KA WHAMM NAGA TMED5 COG2 TRIM65 LRP5 CCM2 BLTP1 ZFP62 CLTA ITPRIPL1 SLC17A5 EP300 SULT4A1 IQGAP1 SNX13 CELSR3 SON CCDC28A ZNF254 MYO15A ENG PIDD1 OCA2 SOS1 CPOX TRIM6 CCDC92 ITGAE INPP5F ATM ZNF563 RGL3 DCAF4 HERC2 STEAP3 CEP170B FAM111A CCDC9B PAPSS1 EDN3 GNPAT RIMS2 CUL4B DNAJB7 BACE2 ARHGAP32 ING3 MLF1 TNFRSF25 TTLL5 ERP29 ZNF623 ALPP SPATA4 MTOR CSMD3 TENM1 BLTP2 MYH6 STK38L TMF1 CLK3 KLHDC2 RNF217 ST3GAL3 PRDM6 GALNT11 RBP1 TNS1 RPS6KB2 PHPT1 DDIT3 CHRNB4 PLCD1 LCE1D PHF20 ATRX CDH9 GABRG3 TTI1 IMPACT RPRD2 EXTL3 IL11 HIVEP2 DOCK4 NUDT21 AFAP1L2 TBL3 OR52N4 WDR7 CEP290 GIGYF1 NEO1 PRMT2IP KBTBD13 CENPE CDC42EP3 SACK1G UMPS FOXC1 UNC13C OR5M1 GLYAT BACH2 PCDHA3 FGF6 GSN MBOAT2 UGGT1 NAA20 SF3B1 PEDS1-UBE2V1 EIF4G1 ZNF184 PIGM OBSL1 ACSL6 CCDC158 PDE4DIP NHSL1 LRCH4 C1RL PAF1 ADGRL1 PSMC4 ZFPL1 KRTAP20-1 PTPN11 NHLRC3 LRRC7 CYP21A2 UNKL ULK1 PHIP ZNF34 PRPF3 ATP6V0D2 USP16 MYOM1 TRIM3 FOXK1 CTNNBIP1 VCAN JPH2 PEAK3 URB2 SERPINH1 SEC24A FGFR3 STARD3 CPA3 MAVS CNOT1 SERTAD4 ZNF704 CCDC25 PIAS4 ROBO2 CYP26B1 RFC4 DDX60 GDA SART1 GSE1 EGFL7 MAP3K19 BAG6 UBXN2B EXPH5 KLRB1 LOXHD1 BPTF SNTB2 DMXL2 RNF44 NOMO1 DNAJC28 TSEN2 GRINA ENKD1 ADAMTS16 PER3 EIF4E2 SMNDC1 SLC30A3 FABP2 DSE FIGN PDPN EPDR1 RPS6KA2 ADAMTS15 MECOM EVI2B DUSP23 CFAP57 ITM2A ASCC3 MDN1 BAG4 CRTC1 JAKMIP3 UBR4 NR1D2 FAM149B1 GNE PRKCSH SPTA1 MPZL3 SVEP1 PPP4C TRIM63 PDCD1LG2 POGZ ZNF221 BLTP3A ZNF766 LMF2 RAVER1 TMPO GPRASP3 RANGAP1 RUFY2 MEA1 SH3TC2 RHOD IFT140 PPIL1 TAF4 USP34 KCNQ1 RASGRF1 NFE2L3 CLDND1 CNPPD1 TNFAIP1 CACNA1E LRIT2 UBE2B HDAC11 NUDC LRRC43 TMEM127 BRPF3 IDH3B CMKLR2 CNTN2 PHF2 ASCL3 NFKB1 NFXL1 ALPG BRMS1L CHMP7 MRPS31 ARPC2 DALRD3 PTPRB TOGARAM1 MAPK8IP2 DBF4B TBX1 RNF14 JAG1 GPR156 B3GNT7 SLFN5 PSPC1 PIAS1 LTK MYO5A SEPTIN4 ANGPT4 LZTS2 UROD PRRG4 INSC SLITRK3 MSC ATP4B SMAD4 PAK3 KCNU1 PLXNA3 ATAD3B PCDH10 TRIM37 RP1 ALS2 FMO5 RAD9A ZNF175 PPP2R2C KLHL29 SOAT1 AGAP1 DLC1 DNAH10 ZNF521 HAUS3 PPP1R7 PIK3R5 PCDHGA11 POLRMT SHROOM3 PRKACB DISC1 SNX11 DPY19L1 CACNA1H FBN2 PLEC KRT84 CFAP276 KMT2B TNFRSF14 ATAD1 IGHMBP2 PHEX HIVEP1 DHX35 TP73 PREX2 ABI2 OR9K2 TLK1 EDNRA OR2B2 ERLIN2 TSC2 CRACDL PZP SF1 RHAG ABCC3 ZNF37A POLL UMODL1 GGA3 MAP2 IL31RA AMELX HNRNPF MORC3 FMN1 ADGRL4 KNL1 ZP4 POLR3A HK2 CTDSPL2 PRCP FCSK WDR5 MAPK9 OPHN1 RPL15 OSBP CDHR2 ZNF683 SACS ACSM5 EVX1 HEY2 LIN7A ZNF548 NEDD1 AHNAK DNAH12 SMG6 TUBB6 FTSJ3 CD86 NIN PYM1 GIT1 PSEN2 SRRM2 AKAP13 SCAPER QTMAN FA2H KAT6A TRIM28 PSTPIP2 SLC2A1 PFAS DNAH17 OASL ZNF500 NSUN6 SPATA9 KIF1A SPTBN5 PIK3R2 OS9 KIAA0753 AMPD3 TRIM62 ZNF346 USH1C KMT2D NLRC3 IAPP RAB8A USP8 UBAP2 ATG3 MAP3K3 SPG11 FAM217B GC RTP4 ZFC3H1 PTK7 MPI AGAP3 GTPBP1 MREG MAP1S RNF213 SLF2 RSPO3 FLG SNRNP35 COL20A1 MYBPC2 PHF8 TP63 SCN5A PSMC3IP NFYA IL12RB1 CNKSR1 CHD4 UNC5D GCNT3 TTC14 SLC16A12 KMT2C RAPGEF6 ZNF174 ZBTB49 TFDP1 FAN1 ST8SIA3 PCDHB8 SCUBE1 ENPP5 RPS8 LRRC15 SMCHD1 NOS3 NUP210L LZTR1 XIRP2 AIPL1 KCNJ8 UBR3 MGA UBR5 ARHGEF3 NOS1 MARCHF2 APOBEC3G KRT32 CLSTN1 PHRF1 COX18 NAB1 PPM1M IARS1 CNBD2 AMT MLANA GUCY1B1 PPP1R13B ZNF814 CNTN6 KCNJ14 KIF15 IGF2R MCFD2 EXD3 BSG TRIM2 DNAJC13 HR ATP2C2 RUMY1 TBX5 CES4A PTGFRN PPFIBP2 DYNC1LI1 CRACD GZF1 RNF123 MYH9 USP5 TIAM1 ABCG1 RBM27 NKAPD1 GDNF LRPPRC MYEF2 KHDC1L ZNF878 DCXR NCOR1 MYO16 C6orf120 SLC7A14 EEPD1 NRROS EIF4G3 CPED1 LRRC42 PRP4K TJP2 RIPOR3 IKZF4 FLT3 NFKB2 ZNF219 PDILT NAT1 CPNE7 PSMD6 ANKAR AHNAK2 XAGE5 NOL9 EIF4A3 ZFHX3 MAP10 DNAJC5B IRF5 C1R CUX2 UGT2A3 VWA3A ABRA ZNF829 CREB5 TRMT9B NOX1 WAS UGT8 APBB2 KRT8 EVC IARS2 MAGEF1 SEMA3C NCALD ACOX3 DNAAF4 IL36R BPIFC DTNA EQTN AGO1 IPMK CASP9 MRM2 RXRA PGM2 SLAMF6 GPRC5C RASSF9 LAMA5 SBSPON ELMO2 GATA4 KIAA1217 ACBD3 TSGA13 RORA FANCF CHAMP1 PRDM1 EXTL1 DAPK3 MLH1 RPS24 PLCZ1 BMPR2 IL17RC VANGL1 TMEM232 SDK1 BCKDHA NCOR2 PAN3 ABCD3 LAMB1 CCT3 RGS20 MRPL1 OBSCN RNF141 SLC30A4 KMT5C NTRK1 HELQ CAND1 OR4B1 FGF8 FAM161A RRM1 RASGRF2 CEP162 TIMM44 ADGRF5 JAKMIP2 EFNB3 POU3F3 ALDOB DENND3 MTDH WNK2 KMT2A GSPT1 NAXE TRAP1 RIC8A ALOX15B DNM3 ACER3 CAPN9 SLC17A4 SPEN MROH2B ABCA13 MAN2A2 SKAP2 RMC1 VPS13B ARL11 FKBP9 THBS2 MKRN3 ZNF441 HLTF EPB41L4A HMCN1 GALNT14 C12orf56 DDX5 PDE3B PCBP3 IQCH AGO2 ADAP1 CALML6 METTL25 PLXNC1 MTMR3 AGBL4 DIP2C ERBIN ANKRD36 CEP170 PPP1R3C B3GAT3 OTOGL ATIC CFAP61 TUBA3D ACKR5 KIF26A NLRC5 DNAH9 UCP2 ZC3H14 SETBP1 MYH7B PCDH15 AGPS HRH1 ALDH3A2 RUVBL2 CYP3A4 CDH12 BUB1 SAP18 MAP7D1 CIPC LMTK2 KLHDC4 ABRAXAS1 EML3 MED12L SPIRE1 XRN2 PAPSS2 TYRP1 CCDC57 TRRAP KRABD3 TDRD7 TIFAB RASA2 FAM135B TMEM138 NRG1 TEX14 EXOC8 MAGEA12 FAM76A KCNH6 NSG1 PROCA1 WAC SNX14 ARID1B TTYH1 CA7 SLC38A1 GAD1 CRYBG2 ACE IGF1R HHIPL2 ASCC2 C7orf33 FBXO31 ENTPD3 DHX33 NLRP7 GIMAP6 GNG12 FBN1 RANBP2 DNAH6 CAMSAP1 WWC2 NCAPD3 REPS2 ADAM32 TBC1D1 FRY DZANK1 SERPINA3 TRPS1 KCNQ2 SLC12A9 ESAM SMARCA2 COL4A1 BRPF1 EPAS1 ITGB7 CPT1A TOB2 GDPD4 SELENOW MOV10 LRP6 CYP2J2 RAPSN AMBRA1 DOK4 IKZF5 HECTD1 IHO1 BTBD6 WDR37 ZNF502 UBE2R2 PCDHB1 RAB2B ANK2 PRODH CCR2 ESPL1 CFAP44 HHIP MORC2 KIRREL3 TAF1 ZC3HAV1 TGIF1 PCDHA12 PDK2 CNGA2 ABI1 RUVBL1 TBCD CTDSP1 FSIP1 RABGAP1L ACTB CFH PRG4 GNA15 KCTD9 EPN3 ACCSL MARF1 RSPO1 NPNT MMP16 SMCO4 MKRN2 HNRNPK HSP90B1 DENND2B ADAM33 PRKD3 PCDH1 WSB1 SLC22A13 PMS2 CNPY4 RHBDF1 OBI1 PLD3 NRG3 SENP5 PCDHGA3 IKZF2 CALCRL TMEM18 DSG2 EEF2 JDP2 DENND5A ALG6 RMDN1 DTX1 SESTD1 MTSS2 ITGA4 DARS1 SMARCC1 ZNF248 CDH23 FGF12 BOK GNAI3 ANKS1B CEP85 USP4 CATSPERB MEGF6 OVGP1 KDM5B ANKRD17 ZNF268 PIGS EIF2AK4 PTPRZ1 PRICKLE3 PCBP2 DPP9 TIMM10 NRXN2 CLNK HELZ CLPB OR6C65 RIT1 COLEC11 KCNJ5 GPATCH1 CDH18 CDK5 BRF1 PPIB FEM1B ACTN1 CBLC SLC6A9 TJP3 ABCA4 FAT4 LRRC32 SELE SLIT1 DCLK1 URGCP WDR93 BICD1 C22orf39 HIRA SDC1 CACNA1A RLBP1 OPCML TENM2 SYT3 SORCS1 SLC39A14 POLQ PIK3CD PRMT8 NOD2 APTX NUP54 NOL4L FKBP1B DOCK6 ATXN2L HCFC1 STXBP5 ZNF445 CASZ1 MAN2C1 CPT2 LAMA1 SESN3 OPTN PRPS2 FBXO10 PGGHG PDGFRB TAX1BP1 FAM124B KIAA0408 XRCC5 PEG3 FCAR PKD1 RPL10 ASIC4 EPYC ZNFX1 LOXL2 GARNL3 GLIPR1L2 SERHL2 DSCAML1 RD3 CYP26C1 STXBP6 FNDC3B ADGRA3 NEU2 PLXNA1 EXOSC4 ELAC2 CCDC93 ARHGAP9 STYXL2 FAT1 CRB1 TECTA ZNF469 NAA16 LARS2 TMTC2 HEPACAM GPHN GRIP1 JMJD1C BLMH PITX2 CDKN3 RYR3 KPNA1 TLCD2 CHMP4C RUNX3 SBNO1 NOP58 CAPG CFAP74 MORN4 PCLO CCR4 EDEM1 NTM TFE3 CTNNA1 L3HYPDH ZNF607 ZNF750 ANKRD28 VWA7 TSHZ1 IL1RAP FRMD5 RFX2 BCL7C LRTM2 LIFR KCNH3 ELAPOR1 VSIG1 ANGPTL5 SUPT5H BAIAP3 COL15A1 FHL3 AIFM1 TERF2 GBF1 OR5T2 NAALADL1 PXDN TPSD1 ZNF234 ZNF782 EPHA7 ELFN2 NBPF3 COL8A2 TNFRSF21 ATP1B2 FOXI1 SLC36A4 UBQLN1 CD1C MPP4 CLK1 IWS1 MYOM2 EFCAB13 CYP11A1 PES1 DHX58 RETSAT USP19 CYP7B1 LRRFIP1 DGUOK ZDBF2 KSR2 CHKA NCKAP1 TFIP11 SCNN1D MROH6 NF1 FAT2 PPP1R3A TTC7A COQ3 PORCN PLEKHM3 COPG1 JMJD7-PLA2G4B ECHDC3 OR13D1 SLC6A3 NUB1 APOB ATP2A2 KNDC1 CEBPZ ACHE SLC38A10 YWHAB NIBAN3 NUFIP2 MROH1 ASPNAT TRAPPC10 MICALL1 SPPL2C ROCK1 ZNF675 ERI2 MDC1 GRIN2C AKT1S1 EHBP1 COL5A3 ATP2A1 CLVS1 EMSY CYP2U1 PSMD12 WDR90 DDX3X AFTPH ACADVL DNAH5 CCDC13 AK5 ATG2A EIF2AK1 NXF3 S100A10 CDHR4 TUBGCP2 DPH6 IGSF21 XPC ZNF32 PKN3 TRPM8 CDYL2 TGM2 OXSM SPATC1L PIK3C2G GRM2 TNS3 PLXNB1 ANP32A ADGRB2 SCRIB EIF5B SYNGR1 NEB INTS1 SLC5A2 STAG2 FAM171B DFFB COPS2 SNAI3 B3GALT5 ASH1L VPS33B PPFIA2 RTN2 FGF14 GANAB NR4A1 ZSWIM8 CDADC1 SPRED2 RALBP1 SPAG17 CSNK2A1 MYOZ3 SYT13 SETX COPB2 TMEM125 FGFR4 CMPK2 DNMT3A NUBP2 TNK2 NYAP2 ERRFI1 FLYWCH1 KCNIP4 RRAGA RSBN1 GPT2 ACAN SIPA1L1 INTS6 SCN10A RIMS3 ABL2 CCDC112 AACS GGN TAF1L PDCD11 TRIM41 CPSF1 TAB1 DPYD ELOF1 TOMM40L TAAR6 KDM4E TENM4 BCORL1 KCTD20 MASP1 PRR5L PKP2 U2SURP SLC29A1 ANO7 ADCY4 SLCO1B3-SLCO1B7 LGALS4 PTBP1 GOSR2 KIF5C TMEM68 FKBP8 ROCK2 OGFRL1 IL12RB2 ODF2 MYBPH CYP2C9 BARHL2 SMURF2 HTATSF1 DEF8 ERF TGFBR2 SCAND3 TLE5 AP3B2 ERBB4 PSMC1 PLEKHG2 ANGEL1 PAPOLB CARS2 TCERG1 RBBP8NL ZNF106 OSGIN1 SAMD8 LRP2 ITPRID1 MMADHC FUT9 TIAM2 AFF2 CNOT6 TAB2 ARHGEF4 PRKD1 RALGDS FNDC3A GLYR1 OAS2 LIG1 GPRC5B NFKBIB MAP3K7CL PEX2 MUC2 PLPP1 MOV10L1 SAMD11 DEPP1 TRIM58 PHF6 SETD5 HCAR3 LCA5L DHDH PLCL2 CEP131 SBNO2 PFKP ABCC2 MCM6 XIRP1 TOM1 ALG13 NOTCH2 DDX17 CC2D2A CUZD1 CTNNB1 LAMC1 DENND2C LPA SELENOI TARS2 DTHD1 HNF4A TRIM10 CNKSR3 ZC3H7A TMEM200A CNTLN LRP1 CYFIP2 MATK NARS1 BCL9L HYDIN PLEKHS1 LGR6 UVSSA BORCS8 TLK2 ZNF281 KDM6B AOPEP CNDP1 IGSF22 DPF1 GLIS3 ZW10 MAMDC4 ECI1 CTCFL ECPAS WASHC5 KCNJ16 LRAT RIBC2 ARID1A C1GALT1 MED13L WDR86 HNRNPA1L2 SERAC1 CIT GUCY1A1 SLFN12 PHETA2 SLC12A5 AAAS KLHL17 NYNRIN TPD52L2 SLC27A1 SLC35F2 LCE4A FREM2 NCAPG PLEKHA5 NEURL4 ARHGAP35 RNPEPL1 DGKD USP46 NOTCH1 MYH11 CADPS TMEM67 HOXA7 MYH8 SPATA2 NEBL PRMT1 AKR1B1 FLNC SACK1H NETO1 UBE2H TAGLN CPA2 SPG7 KIF14 MLH3 PSMG3 STK11 CDKN1A MYO7B BRWD1 JUP MX1 MTHFSD CCNB3 KRT3 NSD2 KCNMB1 TRPC5 JAG2 ZFTRAF1 N4BP2 SERINC4 TMEM161B LDAH ARHGEF40 SETD3 ABCB6 PUS1 NLN MYRF RFX7 TP53 ADH1B QTRT1 KAT2B SHOC1 DNAH8 TSPOAP1 GABRP KRI1 MYO9B PLS1 PKHD1 EYS AXDND1 MIB2 TACC2 PEX1 DCHS2 HSD17B4 SBF1 YBX3 OPRM1 ASPG SLIT3 TPCN2 ARHGEF11 GPR151 CACNA1C OR10H5 SFXN5 LVRN SUPT6H ZNF746 LRRC37B ACER1 TMED10 PNPLA3 ESRP2 MRPL15 RAF1 ZNF513 LENG1 COPA ATP13A5 INPP5D TWF2 KCNJ12 TM4SF20 GAB3 B4GALT3 TBC1D20 ZNF510 HMMR BCL2L11 UHRF2 PTPRS ARHGEF7 AFG2A GLA LRTM3 ITPR3 VPS35 NCKAP5 KLK4 LRRIQ3 PFKM ZCCHC8 CNGB1 LONRF1 PYGL VIL1 TMEM54 CD2 GET3 AIFM2 ZNF576 TMEM81 SP110 KCNH5 CD164 ZNF214 COPZ2 HAO2 SNX1 IFRD2 EXOC4 IL19 PAIP1 RC3H2 ZNF79 LOXL3 SSBP3 KLF4 FRZB FEM1A OXR1 MUC17 PHYHIP VWA5B1 ZNF536 GEMIN4 ABR CKAP2 CR2 EHMT1 SLC26A6 FLT4 CNGA3 NBAS ACY3 NALCN FAM124A HECTD3 PPWD1 C9orf50 ZBTB7B POLE RS1 VPS39 CBY2 CNTF SHTN1 APLP2 HIP1R HUWE1 ASTN2 ARID3A UGT2B11 DCX MASTL TMEM214 GPR50 WASHC2C ARHGAP8 PLD2 ADGRL3 PRIM2 AKAP8 EIF3D STRN4 MARCHF5 BANP MAGEC3 RXFP3 DROSHA SARS1 C8orf58 PCNX2 CATSPERT SCN1B PLXDC2 NUP155 NFE2L1 PSMB1 TNR ATRNL1 OAZ3 SEMA3A SNAI1 FZD3 SIX4 DLG2 SPARCL1 QPRT BRWD3 VEZF1 SCAF11 COL1A2 MAST2 PAFAH1B2 DHX8 SF3B3 WDPCP GON4L TSC22D2 ELOVL6 USP35 ERBB3 PIAS3 TOP1MT CELF3 MSH5 SLF1 MAK16 ASXL1 GJA1 ASXL3 AKAP6 CRAMP1 PPARA INSYN2B PDK1 WNK1 MYORG ALDH1A2 SGSH PYGB SZRD1 LILRB5 N4BP1 PIEZO1 CEP95 LAMA3 ADAMTSL5 CD300LB QARS1 RPL5 DLGAP5 SSC5D TBC1D9B DDX60L UBXN11 ZFHX4 CAD AFP TECPR1 RPL29 SLC16A13 ZNF707 TPD52L1 LRRK1 ORC5 LNPK RAB11FIP4 NSD1 KRT13 UNC5B LARP4 SGCZ DDX51 UQCRC1 ASAP3 CDH13 ATF6B DCLRE1C WDR6 TRIP4 LRRC66 CCDC180 CTNND1 DNM1L FIG4 IRF2BPL VPS50 GPBAR1 PPIH KALRN ARMCX5 SYNM CYP2A6 TNFRSF10B DUSP8 CLDN4 KBTBD12 TENT5A APBA3 KANSL3 BHLHE40 ETFDH UFL1 SEPTIN2 MFGE8 CHD7 KAT6B KDM5A NFATC2 SIRT2 RGSL1 UBR1 MTSS1 TASOR2 FAM3D ZFYVE1 SLC1A5 DNAJB1 TOP2B FOXM1 ATP6V1B2 ARHGDIA INPP5E FAM174B RNF214 ETV3L ITGA9 ZNF764 PAX4 CCDC82 LCP1 INTS14 NKX2-2 DLD HIP1 CA3 BMS1 ALPK2 CPSF4L LDB1 OTOA CHAD SNCAIP UPP1 FNDC1 MAML2 PI4KB KAT5 CPD NOP16 RBFOX2 SI CHST9 ZMYND19 LDLRAP1 BCL3 ZNF277 DTX3L UXS1 AHR KIF11 GTPBP4 PCDHGA12 EBF2 RHOT2 OFD1 ZSCAN2 CSF2RB CCNL1 ZNF646 RYR2 BRD4 DNAAF9 PLBD2 RFWD3 FIP1L1 ADGRB1 CLIP3 CRLF3 BLNK DPT ELN ACO2 HOXA10 INTS2 TRAIP MAPK15 CECR2 NEK1 TTN TLN1 IDI2 VPS4B FOXRED1 AP3B1 MINK1 TARBP1 PDLIM4 DISP3 BMPER CLUH BOD1L1 ANKH PLAAT4 PLPPR3 SEL1L2 UTP20 ZNF408 HSP90AA1 ARHGEF10L C3 NUP62 FADS3 HAP1 CCSER1 FAAP24 MAPRE2 BCAP29 NUP85 UACA RPS6KA1 CSF1 WIPI2 POMP PRKAA2 MSLN TRMT13 OR1E2 ABCA8 NAT10 COLGALT2 XKRX TANC2 PTPRD TSPYL1 TMC5 GPR20 DSC1 ADGRG6 MAP2K7 PRPF38A IQCB1 OR2D2 AMZ2 ANK3 DAAM1 AAK1 BRAF MICALL2 STX1A SLX4 DST IFITM2 CTAGE1 PFDN2 CBY1 ALPL ARHGAP21 UBC ITSN1 SCAMP1 IVNS1ABP MRPL28 IFT172 GOLGA3 RAP1GDS1 VIPR2 LATS1 SMAD6 INPP4B MALSU1 FAAP100 NAE1 CEMIP2 CCNB2 CARD14 PCDH7 RETREG2 SLC10A7 SLC2A7 OR4D6 TSC1 NUGGC RNF207 MROH7 PPP1R16A MACF1 SLCO1B1 BMP5 TMEM63A PTEN CLU ALS2CL EXOC1 GOLGA5 PAGE1 SYBU SLCO5A1 SRPX2 PAPLN ARHGDIB ARFGEF2 TMEM145 GRM6 SLC15A3 NKD2 CTBP2 ARHGAP26 PCDHGA2 PPP1R12A TBC1D19 KDM4B EGR1 SH3BP4 MTHFD1 SLC44A1 THOC7 SEPTIN8 HAS3 FRYL BAZ1B MED24 LMBRD2 MYL2 MRAS MR1 MYCL SMTN COLGALT1 PTCH1 MUC16 PHLDB2 DVL3 TPO CABIN1 LZTS1 FEZ2 SPRY1 TIPARP GGT6 TMEM38B TOM1L1 EDC4 DMXL1 BRIP1 ZNF217 AREL1 TECPR2 ZNF436 CORO2B NCOA3 TMPRSS2 NAV3 APBB1 DEFB128 KIAA1549 ECE1 LHX2 ARAP3 SLC47A2 WDFY4 RIMS1 NEK10
